Gene lists read by software from the paper's tables and supplementary files (Rummagene). Names were converted to human gene symbols, whatever the organism studied; row order is not kept.

Genes (189): TTLL5 KCNIP4 CSNK1G1 DPP10 ERCC5 ATP6V1E2 GYG1 LRRIQ3 WDR87 THUMPD2 NOSTRIN TNFAIP8 SORL1 FBXO36 TMEM247 ACTR3B POGLUT2 PHF19 ZFYVE28 GKAP1 TICRR CYP2D6 LMCD1 ZNF423 UNC13B DGKG CRP GRIN2B GALNT17 ZBED5 SNX18 ABCG2 CAPN7 ANXA2 HMCN1 IQCB1 TRIP4 CSTB CNTN5 TMEM117 PBX1 EP400 RAB6B SMPDL3A TRMT1L RAB15 CD8A TYR EXT2 NID2 UNC45A PRLR THTPA SLIT2 ALKBH3 ZC3H7B PDGFD VSNL1 PPP1R3A SLC8A1 VCP FLI1 IRS1 CALD1 DYNC1LI1 MED8 FGF2 ZFAND3 MYO1E PDLIM5 FAM184A AHCYL2 COMMD2 TOX RB1CC1 GLTP ELP3 MPP7 WWTR1 ZNF521 PPM1K TRPM3 NSMCE4A KCND2 POR RNASEL SDC1 ITFG1 IGF1R ILDR2 MAPK15 SLC17A4 OAT TPK1 NOAZFP KNTC1 CYRIA RRP1B DNAH11 RNF19A RASA1 HEATR1 ERC2 BOD1L1 PIK3R3 RAB28 ACCSL FRK KLHDC7A GFRA1 GALNT13 COLEC12 PHYHIPL BCL6 CACNA1G CMTM6 ATRNL1 SHKBP1 ICA1 FLCN ZNF32 MARCKS CD163 SLC20A2 ABCC8 SI PIP4K2A GLIPR1 HDDC3 CHADL PCSK6 TRIM29 MERTK DIS3L RPH3A HS3ST5 STK3 L3MBTL2 SCAMP2 DAPK1 PLCG1 BACE2 PKD2 ETS1 ATP13A2 TRAPPC13 ROR1 CXCL12 CACNG2 ESD HCN1 CNGA3 CSNK2A2 MED13L TMC5 RRP1 ARFGEF2 PREX1 CPNE4 IPO11 HSPA12A FOXI1 RGSL1 ZNF33B PAX7 PDE4B BATF2 CAND1 CPSF3 KALRN ANAPC10 MTUS1 GFRA2 MRPS30 UTP6 VMA22 ADAMTS16 CDH12 SCEL PLA2R1 SLC43A2 CCSER1 TCF20 WDFY3 CORO1C UBQLN1 RPTOR GTF2F2 RMND5A
Column: 1471-2156-15-14-S1.xlsx-Additional_file_1-Entrez_Gene_Name
Caption: beef cattle at the Lacombe Research Centre in Alberta (Canada). RNA from 7 to **1**  Additional file 1The list of 339 genotyped single nucleotide polymorphisms (SNPs) and their related information  Click here for file

Paper: PMC3927660
